Source: Rummagene, which extracts columns of genes from supplementary tables. Genes are given as human symbols even where the study used another organism, and not in the table's order.

Genes (24): ALDH9A1 CAB39 CD209 COL11A1 GSTM4 IRF5 KCNK13 LGMN MCTP1 MED16 MS4A14 NFASC PEPD RALB RGL1 RNF150 SLC66A2 SPX SRGAP3 STYXL2 TBC1D14 TRPV5 VNN1 XKR9
Column: 41467_2023_42300_MOESM4_ESM.xlsx-Supp_data_5-Supp_data_5_eQTLs_associated_with_genes_in_the_cyan_module
Caption: non-pathogenic conditions. We sequenced samples consisting of Chinese (26 samples; 59%), Malay (7 samples; **1**)  Supplementary Data 1-19

Genes (353): AADAC ABI3BP ABLIM2 ACVR1C ADAM23 ADAMTS4 ADCY1 ADGRF1 ADPRHL1 ADRA2C AKAP6 ALDH1A1 ALDH1A2 ALDOC ALOX15B ALPK2 ANKRD29 AOX1 APBA2 APOA1 APOA2 APOO ARC ATF3 ATOH8 AVPR1A AXDND1 B2M B4GALNT2 BABAM2 BHMT2 BRINP2 C11orf96 C12orf42 C16orf54 C1S C3 C5AR1 CAB39L CABCOCO1 CACNA1G CARD11 CCL18 CCL3L3 CCL4 CCN1 CCN3 CD2 CD247 CD248 CD3E CD40LG CD69 CD7 CD83 CD8A CD96 CDH8 CDHR1 CDKL2 CFH CHD9NB CHI3L2 CHRD CHRDL1 CHST2 CHST7 CILP CLDN10 CNR1 COL24A1 COL26A1 COL4A3 COL4A4 COL4A6 COL8A1 CP CPA3 CPXM1 CRLF1 CRTAM CSDC2 CTSK CTSW CXADR CXCL8 CYP4A11 CYP7B1 DAB2IP DCLK1 DCN DEFB1 DEPTOR DKK1 DMKN DNER DPP6 DSTN DUSP1 DUSP2 DYNLL1 EEFSEC EFHB EFR3A EGR1 EGR2 EGR3 EHF ENTPD3 EOMES EPDR1 EREG ESR1 ESYT3 F2R FAM131B FASLG FHL1 FHL5 FOLH1 FOS FOSB FOXO1 G0S2 GABRP GALNT13 GAS1 GEM GFI1 GLB1L2 GNAO1 GNLY GPM6A GPR174 GPRC5B GPRIN3 GPT2 GREB1 GREM1 GSN GZMA GZMB GZMH HAND2 HECW1 HEPH HIC1 HNF1B HOXA5 HOXD10 HOXD3 HOXD4 HOXD8 HOXD9 HSD11B1 HSPB6 HTR2A HTR2B IER3 IGFBP1 IGFBP2 IGFBP4 IGFBP6 IGFBPL1 IGFLR1 IGSF10 IKZF3 IL10 IL15 IL7R ING1 INHBB INSRR IRS2 ISLR ITGB7 ITGB8 ITK JAKMIP2 JCHAIN JUN JUNB JUP KBTBD11 KCNA4 KCNB1 KCND2 KCND3 KCNH1 KCNQ3 KIF5A KLF4 KLF6 KLHL13 KLRC1 KLRC2 KLRG1 LCK LDOC1 LPL LRRC8A LRRN4CL LSAMP LUM MACC1 MAMDC2 MAOB MAP3K5 MASP1 MATK MEDAG MELTF MGST1 MMP17 MOV10L1 MPZL2 MS4A2 MSLN MTX1 NAA60 NAP1L3 NAPSA NAV3 NCAM1 NFKBIZ NKAIN1 NKG7 NR4A1 NR4A2 NR4A3 NR5A2 NTRK1 OAF ODAD2 ODAD4 OGN OLFM1 OMD OSM OSR2 OXTR P2RY10 P4HA3 PAEP PAM PBXIP1 PCBP3 PDLIM4 PDZK1IP1 PEMT PER2 PGR PHYHIP PILRA PLAUR PLD3 PLPP1 POLR1F PPARGC1A PPP1R15A PRDM1 PRF1 PRL PRUNE2 PSMB8 PTGDR PTGIS PTPN22 PZP RAB3C RAMP1 RASD1 RBFOX1 RBP1 RBP4 RGCC RGS1 RGS2 RGS22 RHOH RUNX3 RXFP1 S100A3 SAMD3 SCARA5 SCML4 SCNN1A SCPEP1 SH2D1A SH2D1B SH2D2A SHISAL1 SLC16A9 SLC18A2 SLC47A1 SLC6A12 SLC6A17 SLFN12L SLPI SMOX SNAP91 SNCAIP SOCS3 SPN SPOCD1 SPOCK1 SPOCK2 SPON2 SPTBN4 SSC5D STAC2 STAG3 SULF2 SYAP1 SYTL3 TEDC1 THBS2 THEMIS TIPARP TMEM132B TMEM132C TMEM156 TMEM45A TMEM47 TMEM59L TMTC1 TNC TNFRSF11B TNFRSF18 TNFRSF8 TNFSF14 TNFSF18 TREM1 TRIM67 TRPC4 TSC22D1 TSPAN1 TUBA3E TWIST2 UBC UCHL1 UNC80 WDR89 WFS1 WHRN WIPF3 WNT5A WT1 ZAP70 ZFP36 ZFP36L2 ZNF516 ZP1
Column: 41467_2023_42300_MOESM4_ESM.xlsx-Supp_data_7-Supp_data_7_Genes_used_for_negative_control_PGS
Caption: non-pathogenic conditions. We sequenced samples consisting of Chinese (26 samples; 59%), Malay (7 samples; **1**)  Supplementary Data 1-19

Genes (311): ABCA5 ABCB7 ACRV1 ACTR6 ACYP1 ADH4 ALG11 ANGPTL3 ANKHD1 ANKRA2 ANKRD49 AP1G1 AP3S2 AP4S1 APOBEC2 ARID4B ARMH3 ASB7 ASF1A ATF7IP2 ATG12 ATG2B ATP6V1C1 BBOX1 BCLAF1 BKGD BRWD1 C1orf105 C6orf136 C9orf85 CAPN7 CASP2 CASP8AP2 CBY1 CCDC171 CCDC39 CCDC66 CCNL1 CCNT2 CDIN1 CDK13 CEPT1 CFAP43 CGGBP1 CHTOP CLEC9A CMTR2 CNOT2 CNPY2 COA5 COG3 COPS5 CPSF6 CREBZF CSNK2A1 CTDSPL2 CUL3 DCAF8 DCP1A DDX1 DDX17 DDX52 DHX15 DIABLO DLG1 DMTF1 DNAJC2 DPP8 DUSP11 DYNC2H1 EIF4ENIF1 ENOSF1 EYS F2RL2 FAM133B FAM76B FAN1 FBXO22 FBXO38 FBXO4 FIP1L1 FIRRM FNTA FNTB FUBP1 GABPB1 GATAD1 GDAP2 GFM1 GGNBP2 GIN1 GOSR1 GPALPP1 GPR22 GRIA4 GTF2H1 HAUS6 HNRNPD HNRNPH1 HP1BP3 HSDL1 INSYN2A IRAK4 IREB2 ISL1 KANTR KCNJ13 KCNMB2 KHDC4 KLHDC2 KPNA1 LHX4 LRRTM2 LUC7L LUC7L2 LUC7L3 MALSU1 MAP3K7 MARCHF7 MATR3 MBD5 MBTD1 MDM4 MED4 MED6 METTL15 MFF MLLT10 MNAT1 MON2 MPLKIP MRPL46 MRPS14 MRPS22 MRRF MTA3 MTF2 MTMR8 MYNN N4BP2 N4BP2L2 NAA35 NAE1 NCBP1 NCKAP1 NDUFAF6 NDUFB1 NF1 NFXL1 NKTR NOL10 NRDC NSMCE2 NUP107 NUP43 NUP54 OR1L6 ORC2 ORC4 PAN3 PAXBP1 PBRM1 PCGF3 PCNP PDP2 PHC3 PHIP PIBF1 PIK3C3 PKD2L2 PMF1 PMM2 PMPCB PNISR POC5 POLR2B PPWD1 PRMT3 PRPF39 PRPF40A PSMA1 PSMA2 PSMD6 PTAR1 PTCD3 PTPN2 PURB R3HDM2 RAD17 RAD50 RALGAPA1 RALGAPB RAP2C RB1CC1 RBM12B RBM25 RBM26 RBM39 RBM4 RBM7 RC3H2 RCOR3 REPS1 REV1 RFESD RMND1 RMP64 RNMT RSRC2 RYK SASS6 SCAF8 SCML1 SCYL3 SENP6 SF3B1 SFPQ SKIC8 SLC4A1AP SLTM SMARCE1 SNX14 SREK1 SRSF1 SS18 ST7L STK31 STRN3 SUPT20H TAF11 TAF2 TAF7 TARDBP TASOR TATDN1 TBC1D15 TBP TDRD15 TDRD3 TENT2 TFB2M THAP6 THOC1 TIAL1 TMBIM4 TMEM161B TMEM170A TMEM39A TMEM68 TMEM69 TNKS TRA2A TRA2B TRAPPC8 TRIM23 TRNT1 TRPM7 TSLIG1 TSLIG2 TSNAX TSTD3P TUG1 TYW5 U2SURP UBA5 UBE3C UCHL5 UEVLD UQCRC2 USP30 USP34 VPS35L VTI1A WASHC4 WDR48 WSB1 XPO4 XTBD1 YAF2 YTHDC1 YY2 ZBED5 ZBTB37 ZC3H11A ZC3H7A ZC3H8 ZDHHC17 ZDHHC21 ZFAND6 ZFYVE16 ZNF140 ZNF146 ZNF207 ZNF326 ZNF33A ZNF410 ZNF506 ZNF564 ZNF586 ZNF596 ZNF624 ZNF626 ZNF638 ZNF706 ZNF721 ZNF75A ZNF773 ZNF829 ZNF84 ZRANB2 ZZZ3
Column: 41467_2023_42300_MOESM4_ESM.xlsx-Supp_data_7-Unnamed_1
Caption: non-pathogenic conditions. We sequenced samples consisting of Chinese (26 samples; 59%), Malay (7 samples; **1**)  Supplementary Data 1-19

Genes (304): ABCD3 ACBD5 ACP1 ACTR10 ADAM10 ADK AFF4 AFTPH AKAP7 AKIRIN1 ALG2 AMMECR1 AP4E1 API5 ARFIP1 ARL1 ARL6IP1 ARL6IP5 ARMC1 ATP6V1D B3GNT3 BLTP3B BORCS5 BORCS7 BPNT2 BROX BZW1 C11orf58 CAND1 CAST CC2D2B CCDC186 CCDC91 CHMP3 CHMP5 CHUK CLIC4 CNOT7 COL28A1 COPB2 COPS2 COPS4 COX17 CPSF2 CREBL2 CSRP1 DCPH1 DCTN6 DDX6 DERL1 DERL2 DHX29 DNAJB11 DNAJC16 DYNLT3 E2F6 EAPP EIF2S1 EIF4E ELOVL7 EMC2 ERCC4 ERH ERLEC1 ETFRF1 EXOC8 EXOSC8 FBXO3 FBXO36 FBXO9 FBXW11 FHIP2A FRS2 FXN G3BP2 GABARAPL2 GCLM GDE1 GFPT1 GLCCI1 GLCE GLIPR1L2 GLRX5 GMFB GNG12 GOLPH3 GOLT1B GORASP2 GPAT3 GPBP1 GPR171 GSK3B GSPT1 GTF2A1 GXYLT1 H2AC25 HACD3 HAPSTR1 HBS1L HDAC2 HEBP1 HIGD1A HINT3 HNRNPK HNRNPR HSPA13 HYCC2 IER3IP1 IGIP INO80C ISCA2 KDELR2 KIF3A KLRD1 KRABD1 LAMP2 LAMTOR3 LHFPL5 LIN52 LMAN1 LMBRD1 LRATD2 LSM12 LSM14A LSM3 LYRM2 LZIC MAGT1 MAP2K4 MAP3K2 MAP4K3 MAPK9 MBTPS2 MCMBP MCTS1 MFSD8 MICU2 MIGA1 MMADHC MMGT1 MOB4 MOCS3 MOSPD1 MRPS10 MTMR7 MTPN MTX3 NAA50 NDFIP1 NDUFB5 NHLRC2 NUP58 NUS1 OLAH OMG OSTC PABIR1 PAK1 PANK3 PAWR PCDH11Y PDHX PEX3 PGRMC2 PICALM PIGA PIM1 PKIA PLA2G12A PLAG1 PLPP6 POU2F1 PPCS PPP2R3A PPP3CB PPP4R3B PPP6C PRRC1 PSG4 PSMA3 PTEN PUM2 PURA RAB14 RAB18 RAB1A RAB2A RAB5A RABGAP1L RBM18 RICTOR RIMOC1 RNF13 RNF14 RNF141 RNF7 RO60 RPL7L1 SAR1B SCOC SCYL2 SDHD SEC22B SEC24A SELENOF SELENOI SELENOT SENP1 SERPINI1 SFXN1 SKP1 SLC25A4 SLC30A5 SLC30A7 SLC35A5 SLC45A4 SLC49A4 SMAD2 SMCO2 SNRNP27 SNRPA1 SNX13 SOCS5 SPCS1 SPCS2 SPPL2A SRP19 SRPK1 ST3GAL6 STAM2 STEEP1 STRAP STX17 SUDS3 SUZ12 SYNPO2L SYPL1 TAF13 TAOK1 TBCA TBL1XR1 TCEA1 TDG TFAM THAP5 THUMPD1 TIMMDC1 TM9SF3 TMED5 TMED7 TMEM167A TMEM168 TMEM33 TMEM87B TMF1 TMPRSS15 TMX2 TNPO1 TOP2B TRAPPC13 TRIM33 TRIM55 TRIP11 TSG101 TSLIG3B TSPYL1 TWF1 UBA3 UBA6 UBE2A UBE2V2 UBE2W UBE3A UBXN4 UFL1 UFM1 UHMK1 UNC50 USO1 USP1 USP15 USP16 USP47 VEZT VMA21 VN1R1 VPS37A VTA1 WAPL WASL XRCC5 XRN1 YIPF4 YIPF5 YIPF6 YME1L1 YPEL5 YRDC YTHDF3 ZBTB6 ZMPSTE24 ZNF655 ZNF766 ZXDB
Column: 41467_2023_42300_MOESM4_ESM.xlsx-Supp_data_7-Unnamed_2
Caption: non-pathogenic conditions. We sequenced samples consisting of Chinese (26 samples; 59%), Malay (7 samples; **1**)  Supplementary Data 1-19

Genes (310): ABHD12 ABI2 ACAN ACRV1 ACSM3 ADAMTS4 ADGRA2 ALG10 ALKBH8 ALPL AMT ANKDD1A ANP32E APH1A AQP3 ARHGAP18 ARHGAP31 ARHGDIB ARSB ASMT ATAT1 BDP1 BOLA3 BPTF BTBD16 BTK C8orf89 C9orf78 CACNA2D4 CADM1 CALB1 CASP10 CASP4 CC2D2A CCDC159 CCDC200 CCDC85C CCNG1 CD101 CD46 CDC27 CDC34 CDC73 CDKN1C CEP170B CFAP20 CHCHD2 CHTF18 CIB4 CLASRP CLEC14A CNBD2 COL18A1 COL1A1 COL4A2 COQ4 CPLX2 CPSF3 CRB3 CYLD CYP4X1 DBF4B DDX19B DHODH DNAJB14 DTD1 DUSP12 DUSP14 DUSP2 DUT DYNLT1 E2F3 EDEM1 EGFL8 EGLN3 EIF2S3 EML2 ENPP1 ENTPD1 EPB41L5 EPHB4 EPHX2 EPHX3 EPOR FAM161A FAM217B FARP2 FBXW4 FDX1 FKBP9 FOXO1 GAP43 GBP4 GDF11 GMFG GNAI1 GOLGA6L9 GOT2 GPM6A GPR183 GRIN2D H1-3 HAPSTR1 HCFC1 HDDC2 HIVEP1 HLA-DRB5 HNRNPC HSD11B1L HSF1 ICAM2 IGF1R IGF2BP2 INSL6 INTS5 IRF6 KCND1 KCNT1 KDM3B KIAA1586 KNL1 KRT80 LACRT LAP3 LDB2 LDLR LETM1 LGALS3BP LIG4 LNX1 LYSMD4 MACF1 MACO1 MAFF MAK MCFD2 METTL25 MFN2 MICOS13 MIPEP MMS22L MNMIP1 MPG MPL MPZL2 MRPS35 MRTFB MTRES1 MYZAP MZF1 NANOS1 NEIL2 NELFA NF1 NHLRC1 NOG NOTCH3 NSA2 NTN5 NUP85 OLR1 OPA3 OR9A2 OSBPL11 OVOL1 P2RY8 P4HTM PABPC1L PACRGL PAMR1 PARP8 PCCB PCDHGA4 PCYT1A PELP1 PER2 PFAS PFDN5 PGD PGM2L1 PITPNM1 PITRM1 PKD1 PKD2 PKHD1L1 PLAA PLCXD3 PLEKHG6 PLPP3 PLXNA1 PLXNA3 PODXL2 POLG2 PPP2CA PREP PSMA2 PTGIS PTPN12 PTX3 PVR PWWP2A PXN RAB27A RAB44 RAD9B RADX RAPGEF1 RBBP8NL RBM4 REPIN1 REXO1 RFTN2 RINT1 RMDN1 RNASE2 RNASEK RNF130 ROR2 RPS19BP1 RPS24 RPS6KB1 RTN4RL2 RUMY4 SAMD10 SATB2 SCAF11 SCN9A SDHAF1 SEC16B SEPHS1 SERTAD2 SERTAD4 SEZ6L2 SH2D4A SKA3 SLC22A10 SLC25A33 SLC30A6 SLC35F2 SLC4A2 SLC6A4 SLFN12L SMAD2 SMYD2 SOCS4 SOCS7 SPATA2 SPEN SPINT1 SRCIN1 SRGAP2C SRSF5 STAC3 STX4 SUCLG1 SUDS3 SYNDIG1 TARS1 TATDN3 TBC1D9 TBL1X TCF20 TCF3 TENT4A TFAP2E TFIP11 TIAM1 TIMM21 TIMM23 TKFC TMED7 TMEM266 TMPRSS5 TNIP1 TOR3A TPRG1 TRABD TRIM41 TRPS1 TSEN2 TSFM TTYH2 TUFM TXLNG UCN2 UGP2 UNC5C UPF1 USP31 UTP15 VEGFB VIPR1 WFDC1 WT1 XRN2 YAP1 YJU2 YOD1 ZAP70 ZCWPW2 ZFP30 ZNF48 ZNF507 ZNF570 ZNF619 ZNF624 ZNF772 ZNF81 ZNF878 ZW10
Column: 41467_2023_42300_MOESM4_ESM.xlsx-Supp_data_7-Unnamed_3
Caption: non-pathogenic conditions. We sequenced samples consisting of Chinese (26 samples; 59%), Malay (7 samples; **1**)  Supplementary Data 1-19

Genes (284): AASDHPPT ABCD2 ACAP3 ACOT9 ADAM11 ADAMTS12 AFG3L2 AKR1B15 AKR1E2 ALG10B APAF1 APBB1IP APBB3 APOA2 ARHGEF10 ARL6IP1 ASPM ASPSCR1 ASTN2 ATG7 ATP9A AXDND1 BATF BFSP1 BLCAP BLTP1 BMPR1B BORCS5 BRAT1 C11orf24 C15orf61 C5 CAMK2N1 CAND2 CCAR2 CCDC6 CCDC61 CCIN CCNP CCNT1 CCPG1 CD276 CD4 CDC45 CDK1 CDK4 CFAP141 CFD CHD7 CHRNB2 CIAO2B CIC CIITA CILK1 CLASP2 CLOCK CLXN COA5 COL16A1 COX18 COX7A1 CPA1 CPEB3 CPNE8 CRYGS CSE1L CSTF2T CYP4B1 CYSLTR2 DHRS11 DIAPH3 DLG4 DMAC2 DNA2 DNAH12 DNAJC13 DXO DYNC2H1 EHMT2 EIF2B3 EIF2B4 ETFB EVI2A EXOG EXOSC9 FABP7 FAM131B FAM47E FBXL13 FBXO6 FMOD FOXE1 FYCO1 GANC GATM GCLM GINS1 GOLGA7 GPR146 GPR162 GRAMD4 GSDMD GSR HAMP HAX1 HCN3 HERC2 HES2 HLA-A HMGN3 HP HRCT1 HSD17B10 HSF2BP IDH3G IFIT5 IFITM10 IFT22 IFT56 IGFBP6 IL6R IMPACT INKA2 INSIG2 ISM2 ITPR1 ITPRIPL2 KAT2B KCNJ13 KIF4A KLF2 L3MBTL2 LBX2 LLGL1 LMBRD2 LMF1 LOXHD1 LPAR6 LRRC27 LRRC8B LURAP1 M1AP MAGEA10 MAGED2 MAGT1 MANBA MAP2K1 MARCHF7 MBD5 MBNL1 MCC MEIS2 MME MRPL42 MRPS30 MRPS7 MTF2 MTFR1 MTMR1 MYL6 MYO7A MYOT NACC2 NAF1 NCAPG2 NDE1 NID1 NOTCH1 NR5A2 NSMCE1 NUDT12 OLFM1 OPTN OSGEPL1 P2RY1 PANK1 PCDHB8 PCYT2 PDLIM5 PEX1 PGLYRP4 PHF1 PHF11 PIGF PLAAT3 PMP2 PNN POP1 POP4 PRF1 PRPS1 PSMC5 PTGDS PXK R3HDM4 RAB13 RAB9B RBBP4 RBCK1 RBM7 RFC5 RFX6 RGS10 RNF214 RPRD1A RPS2 RRP1 S1PR1 SBNO2 SEC61B SH3YL1 SHISAL2B SKIDA1 SLC16A4 SLC1A4 SLC23A1 SLC46A2 SLC49A3 SLC9C2 SMAD7 SMG5 SNF8 SOX6 SPATA12 SPESP1 SREK1IP1 SSX2IP ST6GALNAC2 STIMATE STIMATE-MUSTN1 STYX TAF15 TARDBP TBC1D14 TBX18 TCEAL8 TCF12 TDP2 TEX35 TFAP2A TFB1M TGFBR3 TIMM8A TLCD2 TMBIM4 TMCC2 TMEM225B TMEM40 TNFRSF21 TNIP2 TOX TREX2 TSPAN18 TSPYL2 TTC9 UBXN10 UHRF2 ULBP3 ULK4 UNKL USB1 USP22 USP35 USP53 USP9X VIPR2 VOPP1 VRK1 WDR41 WNT9A YPEL5 ZDHHC6 ZDHHC9 ZFTRAF1 ZNF10 ZNF185 ZNF224 ZNF430 ZNF613 ZNF652 ZNF665 ZNF770 ZNF845 ZNF92
Column: 41467_2023_42300_MOESM4_ESM.xlsx-Supp_data_7-Unnamed_4
Caption: non-pathogenic conditions. We sequenced samples consisting of Chinese (26 samples; 59%), Malay (7 samples; **1**)  Supplementary Data 1-19

Genes (299): AANAT ABCA6 ABCA8 ABCC4 ACSM5 ADAM22 ADAP2 ADGRB2 AIF1 ALCAM ALDH9A1 ALOX5AP ANKRD55 ANPEP ANTXR2 APOBEC3G APOD ATP1B1 ATP7A ATP8B4 BATF BCO2 BICC1 BID BMP2K BMP4 BRWD3 C1GALT1C1L C1orf116 C3AR1 C4BPB C7 C9orf78 CA13 CAB39 CCDC112 CCDC152 CCDC170 CD163 CD180 CD200R1 CD209 CD28 CD33 CD4 CD79B CD84 CDH12 CERT1 CGAS CHSY3 CIROZ CLEC2B CLMP CMKLR1 COL11A1 CRYBB1 CSF1 CYBB CYP2U1 DCAF12 DCK DEF6 DEF8 DHFR2 DKK3 DLGAP3 DOK1 DOK2 DOK5 DRICH1 EAF2 EFCAB10 EMID1 F13A1 F3 FAM20A FAM219B FAP FBLN2 FCER1G FCGBP FCGR1A FCGR2A FCGRT FGD2 FGF10 FGF13 FGL1 FLNC FMO1 FOLR2 FSCN1 FZD2 G6PD GGTA1 GLUL GNA13 GNG2 GPR137B GPR34 GPX1 GSTM4 GZF1 HCRTR2 HPGDS HVCN1 IFI27L2 IL12RB2 IL2RA IL33R IRF5 IRS1 ISOC2 KCNE3 KCNJ5 KCNK13 KCNMA1 KCTD12 KNDC1 KTN1 LAIR1 LDLRAD3 LGI2 LGMN LILRB5 LPAR5 LRP3 LRRC2 LRRC38 LY86 LY96 LYVE1 MAF MAN1A1 MARCHF1 MCOLN1 MCOLN2 MCTP1 ME2 MED16 MILR1 MKNK1 MLC1 MPEG1 MRC1 MRPL47 MS4A14 MS4A4E MS4A6A NAT1 NCKAP1L NCKAP5 NEFH NFASC NINJ1 NINJ2 NKD2 NNMT NOAZFP NPL ODAD3 OSBPL6 OSTF1 OXCT1 PAMR1 PCDH19 PCK2 PDPN PEPD PFKFB2 PGBD5 PLA2G4A PLCH1 PLCXD3 PLEKHG5 PLTP PMP22 PODNL1 POFUT4 POMGNT2 POU2F2 PPP2CB PRLR PRNP PROK1 PROM1 PROS1 PRR33 PRSS36 PTGER2 PTGS1 PTP4A2 PTPN18 PTPRO RAB29 RAB32 RAB3IL1 RAB42 RALB RAP2B RASSF4 RBP7 RCBTB1 RDH10 RGL1 RGS10 RIT1 RNASE1 RNASE6 RNF130 RNF150 RPP25 RSPO1 RTN1 RTN4RL1 RYR1 SAA1 SAMHD1 SARM1 SCAMP5 SCN1B SCN9A SCTR SELENOP SEMA3D SETDB2 SH3RF3 SIGLEC1 SIGLEC11 SIRPA SLC12A7 SLC15A2 SLC25A39 SLC39A12 SLC45A3 SLC66A2 SLC9A9 SLCO2B1 SLITRK4 SMAP1 SNX6 SPP1 SPX SRGAP3 ST6GALNAC4 STAB1 STAMBPL1 STON1-GTF2A1L STUB1 STYXL2 SYNDIG1 SYTL5 TBC1D14 TBXAS1 TGFA TIPE2 TLR7 TM2D2 TMEM121B TMEM150B TMEM158 TMEM176A TMEM176B TMEM236 TMEM273 TMEM37 TMEM86A TMEM98 TMIE TMIGD3 TMSB4X TMT1B TNFRSF11A TNFRSF21 TNFSF13 TNFSF9 TOB1 TOR4A TPST1 TRAM1 TRH TRIL TRIM36 TRIM50 TRPM2 TRPV5 TSPAN33 UCP2 USP2 VCAM1 VNN1 VSIG4 XKR9 ZNF280B ZNF485 ZNF540 ZNF579 ZNF77
Column: 41467_2023_42300_MOESM4_ESM.xlsx-Supp_data_7-Unnamed_6; 41467_2023_42300_MOESM4_ESM.xlsx-Supp_data_19-Supp_data_19_Hub_gene_analysis_in_the_cyan_module; 41467_2023_42300_MOESM4_ESM.xlsx-Supp_data_19-Unnamed_1
Caption: non-pathogenic conditions. We sequenced samples consisting of Chinese (26 samples; 59%), Malay (7 samples; **1**)  Supplementary Data 1-19

Paper: PMC10645763
